Paper: PMC12315549
Gene lists read by software from the paper's tables and supplementary files (Rummagene). Names were converted to human gene symbols, whatever the organism studied; row order is not kept.

Column: neurofann_supplement_bbaf366.docx-0-a_Assayed_proteins_in_the_Olink_Target_96_Neurology_panel_1
Genes (45): ACVRL1 ADAM22 ADAM23 ASAH2 BCAN BMP4 CADM3 CCL11 CCL13 CCL19 CCL2 CCL3 CCL4 CCL7 CCL8 CD200 CD200R1 CD300C CD300LF CD38 CDH3 CDH6 CLEC10A CLEC1B CNTN5 CPA2 CPM CRTAM CSF1 CSF2 CSF2RA CSF3 CTSC CTSS CXCL10 CXCL11 CXCL12 CXCL8 DDR1 DKK4 DRAXIN EDA2R EFNA4 EPHB6 EZR

Column: neurofann_supplement_bbaf366.docx-0-a_Assayed_proteins_in_the_Olink_Target_96_Neurology_panel_4
Genes (46): CXCL9 EGF FCRL2 FLRT2 FLT3LG FRZB GDNF GFRA1 GFRA3 GPC5 GZMA HAGH HGF IFNG IL10 IL12A IL13 IL15 IL17A IL17C IL17F IL18 IL1B IL2 IL27 IL5RA JAM2 KYNU LAIR2 LAT LAYN LGALS8 LRPAP1 LXN MANF MAPT MATN3 MDGA1 MME MSR1 MSTN NAAA NBL1 NCAN NGF NMNAT1

Column: neurofann_supplement_bbaf366.docx-0-a_Assayed_proteins_in_the_Olink_Target_96_Neurology_panel_7
Genes (45): IL33 IL4 IL6 IL7 LTA MMP1 MMP12 NRCAM NRP2 NTRK2 NTRK3 OLR1 OSM PDGFRA PLXNB1 PLXNB3 PRTG PVR RGMA RGMB ROBO2 RSPO1 SCARA5 SCARB2 SCARF2 SIGLEC1 SIGLEC9 SMOC2 SMPD1 SPOCK1 TGFA THY1 TMPRSS5 TNF TNFRSF12A TNFRSF21 TNFSF10 TNFSF12 TNR TSLP ULBP2 UNC5C VEGFA VWC2 WFIKKN1

Column: neurofann_supplement_bbaf366.docx-1-a_Differentially_expressed_proteins_for_Aβ
Genes (29): ACVRL1 CCL11 CCL13 CCL3 CD300LF CLEC10A CTSC CXCL9 DKK4 EDA2R EFNA4 EPHB6 GFRA1 IL27 IL33 MMP12 MSR1 NCAN NTRK3 PLXNB3 RGMB ROBO2 RSPO1 SCARB2 SCARF2 SMPD1 TNFRSF12A TNFRSF21 VWC2

Column: neurofann_supplement_bbaf366.docx-1-a_Differentially_expressed_proteins_for_Aβ_4
Genes (32): ADAM22 ADAM23 BCAN CCL11 CCL19 CCL3 CD300C CDH3 CNTN5 CSF1 CTSC EFNA4 EPHB6 FCRL2 FLRT2 IL12A IL15 IL17C IL18 IL1B IL27 LAT LAYN NRP2 PVR SCARA5 SMOC2 TNF TNFRSF12A TNFSF12 ULBP2 UNC5C

Column: neurofann_supplement_bbaf366.docx-2-Protein
Genes (27): ACVRL1 BCAN CCL11 CCL13 CCL19 CCL3 CD300LF CDH3 CSF1 CTSC CXCL9 EDA2R FCRL2 IL12A IL15 IL18 IL1B IL27 IL33 LAYN MMP12 RGMB SCARF2 SMOC2 TNF TNFSF12 VWC2

Column: neurofann_supplement_bbaf366.docx-2-Protein_1
Genes (27): ADAM22 ADAM23 CD300C CLEC10A CNTN5 DKK4 EFNA4 EPHB6 FLRT2 GFRA1 IL17C LAT MSR1 NCAN NRP2 NTRK3 PLXNB3 PVR ROBO2 RSPO1 SCARA5 SCARB2 SMPD1 TNFRSF12A TNFRSF21 ULBP2 UNC5C

Column: neurofann_supplement_bbaf366.docx-5-Protein
Genes (27): ADAM22 ADAM23 BCAN CD300C CD300LF CLEC10A CNTN5 DKK4 EDA2R EFNA4 EPHB6 FLRT2 GFRA1 IL17C LAT NCAN NRP2 NTRK3 PLXNB3 ROBO2 RSPO1 SCARB2 SMPD1 TNFRSF12A TNFRSF21 UNC5C VWC2

Column: neurofann_supplement_bbaf366.docx-5-Protein_1
Genes (27): ACVRL1 CCL11 CCL13 CCL19 CCL3 CDH3 CSF1 CTSC CXCL9 FCRL2 IL12A IL15 IL18 IL1B IL27 IL33 LAYN MMP12 MSR1 PVR RGMB SCARA5 SCARF2 SMOC2 TNF TNFSF12 ULBP2
